Source: Rummagene, which extracts columns of genes from supplementary tables. Genes are given as human symbols even where the study used another organism, and not in the table's order.

Genes (9): BMP4, BMP6, BMX, CAV1, CDH5, CGNL1, CLEC14A, DOCK4, ECSCR
Column: 13054_2025_5596_MOESM1_ESM.pdf-0-ADAMTS18; 13054_2025_5596_MOESM1_ESM.pdf-1-ADAMTS18

Genes (9): EFNB2, EMCN, ERG, ESM1, F2R, FRY, GNG12, HHIP, HMGA2
Column: 13054_2025_5596_MOESM1_ESM.pdf-0-EFEMP1; 13054_2025_5596_MOESM1_ESM.pdf-1-EFEMP1

Genes (9): KDR, MMP1, MMP10, MMRN1, MMRN2, MTUS1, MYRIP, NFIB, NR2F2
Column: 13054_2025_5596_MOESM1_ESM.pdf-0-IFI27; 13054_2025_5596_MOESM1_ESM.pdf-1-IFI27

Genes (9): PALMD, PGF, PLSCR4, PODXL, PROCR, PTPRB, RGS5, ROBO4, SERPIND1
Column: 13054_2025_5596_MOESM1_ESM.pdf-0-NTN4; 13054_2025_5596_MOESM1_ESM.pdf-1-NTN4

Genes (9): SHE, SOX17, SOX7, TFPI, TFPI2, TJP1, TM4SF18, VWF, ZNF521
Column: 13054_2025_5596_MOESM1_ESM.pdf-0-SERPINE1; 13054_2025_5596_MOESM1_ESM.pdf-1-SERPINE1

Genes (9): ADGRL4, ARHGEF15, BTNL9, CA4, CALCRL, CCL14, CDH5, CLDN5, CLEC14A
Column: 13054_2025_5596_MOESM1_ESM.pdf-2-ACVRL1; 13054_2025_5596_MOESM1_ESM.pdf-3-ACVRL1

Genes (9): CYYR1, DACH1, DLL4, EDN1, EGFL7, EMCN, F2RL3, FAM107A, FAM167B
Column: 13054_2025_5596_MOESM1_ESM.pdf-2-CLEC3B; 13054_2025_5596_MOESM1_ESM.pdf-3-CLEC3B

Genes (9): FOXF1, JAM2, JCAD, LDB2, LRRC32, MMRN2, NDRG4, NES, NOSTRIN
Column: 13054_2025_5596_MOESM1_ESM.pdf-2-FCN3; 13054_2025_5596_MOESM1_ESM.pdf-3-FCN3

Genes (8): NPR3, PCDH17, PLVAP, PNMT, PRX, PTPRB, RAMP3, ROBO4
Column: 13054_2025_5596_MOESM1_ESM.pdf-2-NOTCH4; 13054_2025_5596_MOESM1_ESM.pdf-3-NOTCH4

Genes (9): SEMA3G, SHANK3, SLC6A4, SLCO2A1, SOSTDC1, SOX18, TEK, TMEM100, VWF
Column: 13054_2025_5596_MOESM1_ESM.pdf-2-SELP; 13054_2025_5596_MOESM1_ESM.pdf-3-SELP

Paper: PMC12522733
